Paper: PMC5677978
Source: Rummagene, which extracts columns of genes from supplementary tables. Genes are given as human symbols even where the study used another organism, and not in the table's order.

Column: 41525_2017_Article_18.nxml--Gene
Caption: fraction displayed induction in two (10%) or all three cell lines (1%; see Table **2**)  Assessment in the fibroblast screen, presence in Connectivity map database and CNS involvementATP1A2ITPR1SCN1ASLC2A1SMAD3SPASTFBN2LIMS1SLC39A14AGPAT2AGXTAMACRASAH1ATP7ABCKDHBCLN3CTSAGALCGALNSGUSBHEXAHEXBHPRT1HSD11B2IDSIDUAMAN2B1NEU1SGSHTYMPCSF1R
Genes (70): ACADVL, AFG3L2, AGPAT2, AGXT, ALDH18A1, AMACR, ARSA, ASAH1, ASL, ASPA, ATP1A2, ATP7A, ATP7B, BCKDHA, BCKDHB, BSCL2, CLN3, COL6A1, CPT2, CSF1R, CTSA, DDHD2, EIF2B5, ETFA, FH, FKRP, GAA, GALC, GALNS, GALT, GBE1, GLB1, GRN, GUSB, HARS1, HEXA, HEXB, HPRT1, HSD11B2, HSD17B4, IDS, IDUA, ITPR1, MAN2B1, MAPT, MMUT, MPZ, NEU1, NKX2-1, OPA1, OTC, PHYH, PLP1, PMM2, PMP22, POLR3A, PPT1, SACS, SBDS, SCARB2, SCN1A, SGSH, SLC16A2, SLC2A1, SLC52A2, SLC6A8, SMAD3, SPAST, SUMF1, TYMP

Column: 41525_2017_Article_18.nxml--GENE
Genes (31): AGPAT2, AGXT, AMACR, ASAH1, ATP1A2, ATP7A, BCKDHB, CLN3, CSF1R, CTSA, FBN2, GALC, GALNS, GUSB, HEXA, HEXB, HPRT1, HSD11B2, IDS, IDUA, ITPR1, LIMS1, MAN2B1, NEU1, SCN1A, SGSH, SLC2A1, SLC39A14, SMAD3, SPAST, TYMP

Column: 41525_2017_18_MOESM2_ESM.xlsx-FINAL-Unnamed_3
Caption: fraction displayed induction in two (10%) or all three cell lines (1%; see Table **2**)  Supplementary Table 2
Genes (75): ABCD2, ACADVL, AFG3L2, AGPAT2, AGXT, ALDH18A1, AMACR, ARSA, ASAH1, ASL, ASPA, ATP1A2, ATP7A, ATP7B, BCKDHA, BCKDHB, BSCL2, CLN3, COL6A1, CPT2, CSF1R, CTSA, DDHD1, DDHD2, EIF2B5, ETFA, FBN2, FH, FKRP, GAA, GALC, GALNS, GALT, GBE1, GLB1, GRN, GUSB, HARS1, HEXA, HEXB, HPRT1, HSD11B2, HSD17B4, IDS, IDUA, ITPR1, LIMS1, MAN2B1, MAPT, MMUT, MPZ, NEU1, NKX2-1, OPA1, OTC, PHYH, PLP1, PMM2, PMP22, POLR3A, PPT1, SACS, SBDS, SCARB2, SCN1A, SGSH, SLC16A2, SLC2A1, SLC39A14, SLC52A2, SLC6A8, SMAD3, SPAST, SUMF1, TYMP
